Paper: PMC6224081 (part 3 of 5)
Source: Rummagene, which extracts columns of genes from supplementary tables. Genes are given as human symbols even where the study used another organism, and not in the table's order.

Column: pone.0206811.s005.xlsx-chitosan-3D-UP-KEGG-Unnamed_2
Caption: Software 3.1 (Santa Clara) using the default settings. Raw data (S1, S2, S3 and **S4**)  Result analysis of all data.(XLSX)  Click here for additional data file
Genes (1128): TRAF3, THOC2, ORC5, SOS2, STAM2, GNG2, MYL12A, PRKAR1A, CDC42, GNAQ, DHX15, FGF18, SSX2IP, NME7, GALNT5, MKNK1, ACADSB, SEPHS1, PARVA, EXTL2, PRPF38B, ERLEC1, CDKN2B, TNFSF13B, RIOK2, TBK1, MSH3, PPID, JAG1, RNGTT, NRP1, ABCB10, PRKCA, HNRNPA1, NANP, ATP2B4, IARS2, VPS4B, ATP5MG, ATF6, PHAX, UTP18, ROCK1, SENP2, ALG9, MAP3K13, PCNA, P4HA1, NARS2, CARD6, RBL2, WNT2, ATM, YWHAZ, GTF2H3, ATR, CSNK2A1, KRAS, MBOAT2, ETF1, MSI2, CMPK1, LAMA4, MAML2, HSP90AA1, TOB1, AQR, PLOD2, PSMD12, MAGOH, VPS36, BET1, B3GNT5, GDA, PLAA, OXCT1, IQGAP2, MFSD8, DPYD, PIGK, RCHY1, TAF1, TNFSF11, FAR1, UBE2E1, PPP2R3A, PPA1, MAP3K2, PRPF40A, COL3A1, ASAP2, LAMTOR3, RICTOR, MNAT1, SETDB2, OSMR, GPD1L, CXCL8, PDE4D, MPDZ, ASAH1, TNFSF15, CDO1, SQLE, EGLN1, RPE, EPHA4, AGPAT4, GNA13, ADAM17, PIGF, DDX5, CHEK1, NEDD4, DCLRE1C, CAPN2, HEATR1, ATP5PB, ITGA8, INPP4A, ANAPC13, MYC, IQGAP1, EDEM1, PLXNC1, EPB41L2, PALS1, PEX2, PIGM, PIGN, PLCB1, EIF3E, ABCD3, NDUFS1, ERCC6, CACNA2D1, EIF4G2, UAP1, DNAJC10, BPNT1, SEC23B, SH3KBP1, DCP2, GHR, CASP3, SNRPB2, GLCE, UBA6, WDR36, VTA1, CUL2, PDE8A, HSPA9, TNXB, CDC5L, LIPT1, CBL, GALNT7, CNOT6, RDX, DDX3X, CYP2U1, GNPNAT1, CDC14B, INHBE, TGFB2, UBE2K, SMURF2, SRSF8, TRA2A, RNF125, ANGPT1, AUH, EIF3H, IL1RAP, CHMP2B, EIF3F, FN1, CDH2, PIK3C3, GCLM, FGF7, RNMT, PLRG1, PIK3C2A, TARS3, SCP2, PPM1D, CAB39L, PSMD6, PPP2CA, ATP6V1A, MAT2B, TGDS, DNAJB11, DUSP6, CRNKL1, KIDINS220, ARHGEF6, PON2, NOP58, KMT5B, CDK6, BDH2, EIF2S2, ACSL3, SMAD2, PRNP, CDC40, SIKE1, EIF5, CNOT7, PNPT1, NUP43, NBN, ITGB8, ABCA1, RBM17, TRA2B, PRIM2, SMAD5, PSMA3, SCARB2, CALD1, XRN1, STAG2, FGF16, CFL2, ZCCHC7, DBT, CYCS, CTBP2, UGDH, PAIP1, NUDT21, CDC6, STX6, RBM8A, ORC2, SAP18, PPP2R5C, PPA2, CDC27, PAN3, VPS37A, RRM2B, COL6A1, DHFR, STK3, SUMO1, COL4A5, ZFYVE16, SYNJ2, SLK, NDUFA12, ACADM, NDUFS4, CUL1, TIAM2, MAPK1, SRSF5, AP3M1, SLC33A1, CXCL3, IPMK, PSD3, FZD3, CCL7, UTP14C, STX17, RABEP1, MTHFD2, EXOSC7, CAV2, PRICKLE2, SRP54, SYF2, MDM4, ARHGEF12, ATG5, RHOQ, PAFAH1B2, SLU7, CPSF6, PLA2G12A, FARSB, MAP4K3, CAB39, REV3L, PDE7A, CMAS, EIF2AK3, LRP6, CLDN11, ACAT1, CASK, MAP3K1, DDX20, AADAT, UBE2D1, SETD2, LPAR1, CNOT1, MYO10, DMD, IDH3A, LEPR, CLN5, POLR2B, UQCRB, FZD1, NUP107, DNAJA1, LAMC1, ERO1A, FZD6, MTHFD2L, DLD, ACSL4, TRIM37, EIF2AK4, IDE, ORC3, RFC4, PIK3CB, FAR2, RUNX1, CD47, PPP2R5A, CNOT10, TAF5L, LSM1, PTPN11, TAF9, PSMA2, CARD8, ACER3, CALM3, TAF7, ENTPD5, PTGFR, PDK1, PDGFC, DCN, CXCL6, PRKACB, CLCA2, ATXN3, INHBA, B3GNT2, NNT, ITGA2, RASGRP1, EREG, STRAP, RPP40, IL1B, B4GALT6, VTI1A, PIP4K2A, AK3, CFLAR, MAP3K5, ANAPC7, RBPJ, HSPD1, SMAD9, IL6ST, EIF2AK2, BCL10, MLH3, BHLHE41, CDK7, RAB5A, CHUK, TAF13, ADSS2, APC, TRPC1, EIF2S1, EIF3A, ATP6V1G1, PPP1CB, WWP1, VAMP4, VAMP7, COX7B, SEC23A, ADAM10, PAICS, DLG1, GNPDA2, PDCD6IP, CNOT8, MINPP1, BDKRB2, TFDP2, ENO1, EFNB2, EIF5B, PPP2R2A, STX16, GUCY1A2, POLR3G, RBM25, ADPRM, WASL, HDAC2, WDR43, LPGAT1, XPO1, CRK, MSH6, SEPSECS, ORC4, USP8, SRSF7, RRAS2, IFNGR1, CPOX, ITCH, ETNK1, TARS1, SDHD, FANCL, SMAD4, BAG2, TBPL1, AKT3, ERCC8, DIAPH2, PIKFYVE, NUP35, JAM3, RASA1, SEC63, ALG5, GNAI3, EIF3J, AGL, ENPP1, TNFAIP3, VAPA, E2F3, RUNX1T1, WASF3, FUT4, TIAM1, HERC1, STX7, SPIRE1, PSME4, RAB11A, PRKAA2, SMC3, FH, EGFR, CNOT6L, ATP5F1C, RFC1, IL1R1, CLOCK, SNW1, NECTIN3, ADCY7, NDUFB3, PDSS1, MALT1, PABPN1, SSR1, GRIA3, DAB2, EPRS1, HSPA5, UPF3B, SOCS4, SPTLC2, HSPA4L, KYNU, ABCA8, AFDN, TRAF6, ALDH1A3, MSH2, ARPC3, SEL1L, UGP2, SAR1A, AGPS, B3GALNT1, CCNA2, PRKAR2B, RALBP1, DNAJA2, NAA38, MGAT2, CBLB, DUT, GTF2H2, ACP1, ATG4A, CDC16, MME, WNT5A, APAF1, AP1S2, SOD2, DOCK1, CAV1, HGF, YOD1, NME5, SESN3, PDSS2, ABCB7, AGA, TAOK3, ABCA5, MARCKS, DNAJC3, CYLD, OCLN, BDKRB1, DGKE, MBTPS2, ARF6, GNG12, UGGT1, ROBO1, LMAN1, EHHADH, CD55, PDGFD, WARS2, DPM1, PDGFRA, SRGAP1, TUSC3, ABI2, LAMB1, MDM2, GALNT1, ACKR3, ADO, SIN3A, SNRPE, BRCA2, ACOX1, CREB1, LMO7, CPSF2, EPS15, RAB11FIP2, LIFR, AP4E1, RAD21, RFK, SVIP, RPS6KA3, FBXW7, RAP1B, PSMA5, SPTLC1, EEA1, PRPF38A, CROT, MITF, TAF4B, FYN, GALC, BIRC6, SEC24D, DYNC2H1, CREB5, SHC4, ATG4C, RARS1, SMC1A, ALG10B, BMPR1A, PIAS1, U2SURP, SRP9, DCTN6, DBF4, SDHA, SH3GLB1, ITGAV, GNAS, PAPOLA, BPGM, DYNC2LI1, SNAP23, GNPTAB, PIAS2, MET, LDHB, PMAIP1, MRE11, ELOC, TGFBR1, CEPT1, CPS1, NMRK1, IL13RA1, NLK, PIK3R1, PLA2R1, CHPT1, SF3B6, SRSF6, TPP1, RAB27B, TLR3, PAPSS2, SRSF1, UBE3A, NCBP2, COL5A2, CTNNB1, STAT1, KCNJ15, PIGL, GOSR1, C5, XRN2, TGS1, DHX36, FBXO5, HNRNPU, RCOR1, PPP1R3C, ACAP2, CXCL2, IL1A, SEMA5A, RBMXL1, IDI1, TFAM, AASS, ANAPC5, VANGL1, SYNJ1, UBE2N, FPGT, SNAI2, NUP133, PPP3CA, PANK1, UBA2, WDR75, NFAT5, PSMC2, PLD1, PPP2R1B, CHEK2, XPA, SIAH1, NCKAP1, DYNC1I2, FRS2, CASP8, XRCC4, SGPP1, TAB3, EIF1, TSC1, FOXO3, RAD23B, TAB2, CREB3L2, MAPK8, GART, HMGCS1, BMAL1, VTI1B, AP3B1, GBE1, PSMA4, NAIP, TAF9B, CAMK2D, CDC7, COX11, SLC12A2, IDH1, TNFSF4, ASAP1, POLR3F, TAOK1, PTK2, DYNC1LI1, ERO1B, PSMD14, HNRNPA3, ADK, POLR3B, LAMA2, MAN1A1, SMS, ATG12, ITGA1, KCNMA1, TJP1, ATP2B1, NUCLEOLIN, SNRPD1, FOS, NSD3, ALG13, SUCLA2, GPD2, EIF4G3, CSTF2T, HPRT1, ITGB1, PHKB, GEMIN2, POLG2, SEMA3C, CXCL5, BIRC2, UBE2Q2, SEC62, DCTN4, SSR3, DLAT, AP1G1, PPARGC1A, HSD17B4, HNRNPM, SOS1, PPP3R1, TGFBR2, SETD7, CANX, F2R, TLR4, AFG2A, CWC15, CCNH, CD2AP, EDNRA, VPS45, GCLC, B4GALT4, JUN, CTSC, HERC4, SOCS5, PEX1, PPP2R5E, RALA, GTPBP4, UQCRC2, UGCG, THOC7, YWHAB, SMN2, CD36, GNAI1, LAP3, PPAT, UBE2B, PPP1R12A, SGMS2, RAD51C, RANBP2, CNOT2, ME1, RBM28, PDE1A, SKIC3, SLIT2, MTREX, PGM2, CDC26, MMUT, ASH1L, GTF2F2, KPNB1, TPM1, SEMA6D, PSMC6, PTS, UBE2W, SPCS3, ITPR2, NUP50, NUDT9, GTF2A2, PLA2G4A, ABAT, GNG10, THOC1, SKP2, ARHGAP5, SEC24A, CHSY1, HIBCH, PGAP1, EFNA5, JAK2, HIF1A, SEC61B, GNL2, CSAD, SNAP25, ACVR2A, BMPR1B, NUP58, GSPT2, STK4, DYNC1H1, UBA3, GTF2A1, PTEN, PANK2, CLTC, ANAPC4, JAK1, FGF2, XIAP, DTX3L, BMPR2, PIGW, LAMP2, NFE2L2, LARS1, PRKAA1, CUL3, FCF1, SF3B1, GRK3, EIF2AK1, RAD54B, LIG4, LPCAT2, ENOPH1, ULK2, GTF2B, INPP4B, DCK, OAT, PNN, LCLAT1, PPP1CC, TBL1XR1, HBS1L, NARS1, CDC23, SDC2, POLR2J3, PCF11, NCK1, TPK1, PPARA, CYFIP2, UBE2J1, MAP4K4, NTN4, ABL2, GALNT12, MAP3K4, TJP2, SUCLG2, GFPT1, DNAJC6, SNRPD3, LYPLA1, ERCC5, RPS6KB1, ENTPD4, FMN2, RAP1A, SGCD, SRSF4, PSMA1, MAN2A1, DDX6, STAG1, UBR5, ABCA6, ALG6, GK, GGPS1, MTR, NGLY1, RORA, ERBIN, ROCK2, EXT1, CSTF3, PRKG1, CSNK1A1, DAAM1, ENAH, DNM1L, NMNAT2, PANK3, CCDC6, BUB3, CSGALNACT2, UBQLN2, RHOBTB1, NUP98, IFT57, SPRED1, NSD1, PIGA, UBE2H, RAB22A, CCL20, ATP6V1D, ATF2, DDX46, GJA1, TSLP, SEH1L, CCNG1, SNRPA1, TRIP12, SRP72, TANK, AZI2, SUGT1, EXOSC6, IFNE, POLR2K, STX12, FAS, RAPGEF2, TAF5, SSBP1, BDNF, NAE1, BECN1, RB1, ATP5MC3, TAF2, PABPC1L, GTF2H1, IFIT1, ITPR1, FBXL3, GUCY1A1, UBQLN1, EDNRB, GSK3B, ABCA9, SEMA3A, SLC8A1, AP4S1, EDEM3, DIS3, NAMPT, PIGX, RIGI, EEF1A1, GNB4, IDI2, SRP19, MDN1, STK36, NUP153, CD164, SEC11C, ARG2, SELENOI, NUMB, CYP2R1, NT5E, STON1, PI4K2B, PRKDC, CHMP5, GSPT1, GPAM, CD44, PIK3R3, EIF4E, CCNG2, BCAS2, IRAK4, HSPH1, SUV39H2, RAN, NDUFA5, PTGS2, C1GALT1C1, APPL1, POMP, MAD2L1, FECH, MSMO1, XRCC5, SAR1B, IFIH1, ACSS3, PIK3R4, SMAD1, REST, NEDD4L, GLS, GTF2E1, PSMD1, PPP2R3C, PPM1B, PRKCI, CIRSR, UPRT, CHSY3, BMS1, ITGA4, PAK2, TPR, STT3B, MPHOSPH10, LIPG, NCBP1, RIOK1, PPM1A, AMD1, EIF4B, APIP, PEX13, IDS, C1D, MAGOHB, MAP2K4, RAD50, DUSP16, UPF3A, TRAM1, SGCB, COL1A2, ATP6V0A2, SRSF10, SMG1, CTSO, MAN1A2, ZMAT3, HCLS1, HSP90B1, ALDH1L2, MTAP, KITLG, NRAS, CRLS1, LSM5, ZFYVE9, IARS1, DYNC1LI2, PEX3, NMD3, MCEE, PSMB7, NUDT12, NUP54, DARS1, UGGT2, IFNAR1, ELK4, ABCC5, RPS6KA6, KLHL9, PRPS2, GTF2H5, EPB41L3, PDHX, MAP3K7, ABCC4, TCERG1, GCH1, CUL5, CUL4B, HSD17B12, SGMS1, NXT2, PAPOLG, IRS1, ERCC4, BCAT1, PIK3CA, TNC, MID1, TRAF5, IMPA1, SEC24B, MAP3K20, PRKAB2, HMGCR, KDSR, IL18R1, AMY1B, WDR3, RASA2, SESN1, PDE7B, PRPF18, TRNT1, GAB1, NAT1, NUDT5, C1GALT1, TFRC, CNOT4, UTP15, KAT2B, RIPK2, CACYBP, NF1, PGM3, DDX42, CUL4A, FER, UPF2, FUT8, IRAK3, EIF2S3, ATP6V1C1, UBE2D3, PAFAH1B1, XPOT, UBE4A, ETS1, SRSF3, YES1

Column: pone.0206811.s005.xlsx-chitosan-3D-UP-KEGG-Unnamed_5
Caption: Software 3.1 (Santa Clara) using the default settings. Raw data (S1, S2, S3 and **S4**)  Result analysis of all data.(XLSX)  Click here for additional data file
Genes (1123): ATXN3, CD47, SETD2, UAP1, SEC11C, DNAJB11, ATP6V1C1, ACADM, STK36, SKIC3, MAN1A1, SGCB, JUN, IRAK3, ABCA8, LMAN1, NSD3, NCKAP1, RAB22A, MYO10, FZD6, CNOT6L, RANBP2, GK, SRP72, RABEP1, CASP3, ITPR1, RAPGEF2, RNMT, TAF9B, PEX2, TJP1, RAP1B, CYP2U1, HSPA5, PLAA, DLG1, IL6ST, SMAD2, NAMPT, SRSF4, CMPK1, EIF3F, LIFR, ERBIN, HSPA9, SEPHS1, SNW1, MSMO1, ASAP2, FARSB, PPP1R12A, PAPSS2, SRSF5, RIGI, TCERG1, NUP133, PCNA, AGPAT4, HPRT1, BMPR1B, ATG12, NNT, DNAJA1, IFNE, PLA2R1, MET, AK3, RASGRP1, EIF2S2, LRP6, ADAM10, AMD1, BIRC6, KITLG, TRIM37, SEMA3A, ENTPD4, ETNK1, ABCA1, VAPA, CXCL6, ROBO1, SPTLC2, PIGL, RAP1A, PSME4, TNFSF4, CSNK2A1, NSD1, EIF5B, NFE2L2, RHOBTB1, CXCL2, EXT1, CRK, UPF3B, B3GNT5, GJA1, TRA2A, SDHA, CLDN11, SPRED1, SCP2, ERO1B, WDR3, UBE2N, OXCT1, IFNAR1, SEC24D, LAMC1, ANGPT1, PIGX, PRKCA, CAB39L, PRNP, EEF1A1, PIGM, MAP3K4, CPSF6, HSP90B1, VPS37A, EIF4G2, PRKAA2, PPP2CA, RAD51C, PHAX, PIGF, ETF1, SRSF1, CSTF3, MDM2, MYC, ALG10B, TLR4, NAE1, SMAD9, TRAM1, SLC33A1, ARG2, SEC61B, PSD3, GUCY1A2, CCNG1, GTF2H3, ULK2, TPP1, CNOT4, EFL1, XRN2, HCLS1, RASA2, DCN, KDSR, TAF5, TGS1, BCAT1, CHEK1, ANAPC4, IRAK4, SEC23A, B4GALT6, DLAT, SAR1B, FZD1, CDC27, MGAT2, XPO1, MAT2B, CLTC, ARHGEF6, BUB3, STX17, GLS, EPB41L3, SOCS5, IQGAP2, ACP1, MAP3K1, LAMB1, LAP3, ALG6, IDH3A, COL4A5, PDE7A, B4GALT4, EIF2AK4, SYNJ2, KAT2B, SNRPD3, JAM3, TIAM2, IFIH1, BMS1, PABPN1, CNOT6, BRCA2, CLN5, TAB2, CYP2R1, ELK4, JAK1, PIK3C2A, UTP18, HERC1, ABCB7, DHX36, GARS1, ADAM17, MAP3K13, SLK, HNRNPA3, PARVA, WDR43, SRSF10, TNFSF13B, SMAD1, SGCD, MYL12A, EIF3E, YES1, GNA13, PIK3R1, MPDZ, STX7, EXOSC6, NUCLEOLIN, HMGCS1, SF3B6, DDX20, FCF1, WDR36, TGFBR2, UBE2W, NMRK1, HMGCR, XRCC4, SVIP, UBE2B, PRICKLE2, MFSD8, ADO, GOSR1, PGM3, GDA, NUDT12, HEATR1, WNT5A, INHBA, DIAPH2, UBR5, EIF2S3, BCAS2, CDH2, ITGB1, SUCLA2, DIS3, B3GALNT1, SH3KBP1, WDR75, CNOT10, NME5, TNC, PLXNC1, GPAM, FBXO5, RIOK1, PIK3CB, BECN1, CDK7, CNOT2, FYN, HERC4, STX6, IL13RA1, CSGALNACT2, PCF11, PIGA, TANK, PSMD12, PIGN, PDE7B, SEMA6D, NUP54, PAPOLA, IL1B, ALG5, ATP5PB, LAMTOR3, ASAP1, NDUFS1, GLCE, ERCC8, TPM1, DHX15, CHEK2, MTHFD2L, GEMIN2, ALDH1L2, VPS4B, LAMA4, EDEM1, LPCAT2, DYNC1LI2, PANK1, PSMA3, CXCL5, HSPA4L, DHFR, ASH1L, IDI1, ATF2, FH, NUDT5, PRKAB2, KPNB1, IL18R1, CPSF2, LDHB, PLA2G4A, PDSS2, HSD17B12, RPS6KA3, SRSF7, GALNT12, MTR, IDS, SF3B1, SCARB2, UBE2Q2, ACOX1, MMUT, MAGOH, DCK, GTF2B, SNAP25, PGM2, SH3GLB1, HSD17B4, EIF2AK2, ROCK2, PIAS1, POMP, PRKAA1, TFDP2, EGLN1, NRAS, XRCC5, TRNT1, MPHOSPH10, RBM17, PRKAR2B, PSMA4, ACVR2A, EDEM3, CDC26, GNPNAT1, PEX1, P4HA1, UBE2J1, ITGAV, FN1, DCP2, TRA2B, MDN1, CCNH, ERLEC1, ADSS2, PSMD6, BDKRB2, PEX3, NDUFA12, SUMO1, IFIT1, SMG1, WASF3, F2R, AASS, SEMA3C, PRKG1, TPR, CASP8, SNAI2, TAB3, PSMB7, CDKN2B, EIF3J, MAPK1, FZD3, TJP2, THOC2, PDCD6IP, EXTL2, FOXO3, GPD1L, CDO1, RUNX1T1, AP3M1, FBXL3, TAF1, DBT, DPYD, SNRPA1, CHSY3, LEPR, C5, DDX6, SMN2, BPNT1, UBE2E1, CYLD, HNRNPU, BET1, EXOSC7, LIG4, NUP35, RALBP1, MRE11, RPS6KB1, STAG1, TUSC3, RAB5A, UGDH, CAMK2D, PRPF38B, CUL5, RB1, GSPT2, PDGFD, MAPK8, UBE4A, IRS1, CAV2, RAB27B, NF1, SENP2, SMC3, SIAH1, TNFAIP3, INPP4B, SRSF3, DNM1L, MAP3K20, VAMP4, BMPR2, ACAT1, EGFR, PSMC6, CPOX, SGPP1, COL5A2, RAB11A, PIK3CA, DPM1, GALNT5, IARS2, ENPP1, MNAT1, MAN1A2, NGLY1, SEC24B, ATR, PDK1, TRIP12, ABCC5, DDX42, TLR3, PDE8A, CTNNB1, SETD7, AFDN, BDKRB1, GFPT1, HSPD1, CLCA2, ABL2, PHKB, DOCK1, CREB5, PANK2, TGFBR1, EPB41L2, GPAT3, COL6A1, GNAI1, KMT5B, LIPT1, RFC4, THOC7, FGF16, VAMP7, CUL2, GHR, PAFAH1B1, NDUFA5, CLOCK, PNPT1, NLK, SDC2, NXT2, SPTLC1, GNB4, NDUFB3, GRK3, PI4K2B, UBE2K, CDC40, IFT57, CD36, RNGTT, B3GNT2, TNXB, SESN1, TBL1XR1, NCBP2, EIF2AK1, ZMAT3, TARS3, PDGFC, RBM25, MBTPS2, AP4S1, RCHY1, ZFYVE9, ABCA9, FER, RICTOR, MAML2, REV3L, WWP1, TPK1, MSH3, PRPS2, CXCL3, ATP2B1, CIRSR, SLU7, TBK1, ERCC4, VANGL1, AGPS, TAF4B, APAF1, PON2, DNAJC6, MAP3K2, SNRPB2, PSMD1, PTGFR, POLG2, LSM8, KCNMA1, COL1A2, EHHADH, UBE3A, PAN3, UGCG, APC, PPP2R3A, GTF2A1, SRP54, NFAT5, TFAM, ALDH1A3, GTF2F2, SRP9, CASK, UBE2H, ABCB10, SRP19, EPRS1, ATG4C, PANK3, ACSL3, SPCS3, CCL20, SLC12A2, SOS2, RPP40, ATP6V1D, CDC14B, POLR2K, CUL4A, TRPC1, ZCCHC7, PEX13, GTF2H2, CD55, MKNK1, REST, THOC1, MAP3K5, EIF2AK3, KCNJ15, GBE1, BDNF, EFNB2, ITGA1, MAP3K7, ATP6V0A2, PTEN, DDX46, UTP15, POLR3F, UPRT, C1GALT1, VTI1B, AZI2, ACADSB, DDX5, DARS1, RBM28, FAR1, DUSP16, PRKCI, NARS2, UGP2, SNRPD1, SSBP1, PPP1CC, ACSS3, NUMB, PDHX, KLHL9, AFG2A, UQCRB, YWHAZ, PPARA, TNFSF11, SARS1, MAN2A1, MITF, SUV39H2, PPARGC1A, PTK2, CUL1, OAT, WARS2, CCNG2, ETS1, NARS1, XIAP, MAD2L1, CBLB, PPP2R3C, EIF4B, SGMS1, AK6, EIF3H, ORC5, VPS36, E2F3, PAICS, CCL7, LPGAT1, SPIRE1, IL1R1, MME, NUP58, MSI2, SEC23B, PAIP1, LCLAT1, VPS45, ATP5MC3, MAP4K4, XPA, BMPR1A, AMY1B, TAF7, IMPA1, MDM4, SIKE1, MTAP, PIK3R3, DCTN4, CTSC, SNRPE, PTPN11, FMN2, CRNKL1, LPAR1, PPP2R2A, TFRC, TGFB2, MTREX, CHPT1, NUP107, PPA2, GGPS1, ADPRM, STK3, ORC3, RFC1, MTHFD2, RPE, RNF125, CALM3, CDC23, CAPN2, FECH, AP1S2, CPS1, PTS, SOCS4, SGMS2, FAR2, PGAP1, SMS, RAD50, IL1A, LIPG, NOP58, DYNC2H1, IPMK, IDI2, ABCD3, UBA2, SEM1, CYCS, COX11, PSMD14, RIPK2, ATP5MG, CNOT1, JAG1, ERO1A, NBN, DCTN6, PRKDC, CD164, DBF4, PIAS2, IDH1, PAPOLG, DNAJA2, PLOD2, FBXW7, CXCL8, NDUFS4, CDC16, SRGAP1, MARCHF6, CSTF2T, KRAS, NUDT21, SESN3, EFNA5, NEDD4L, ABCA5, UTP14C, ATP6V1G1, KYNU, PPAT, CNOT8, PRPF38A, ABCC4, RAD23B, PLCB1, HBS1L, SEC62, UPF2, EIF2S1, ATM, EIF1, STX12, PRKACB, RARS1, NME7, CARD8, ATG4A, DNAJC10, ANAPC7, PPA1, MAP4K3, STON1, ITGA2, TNFSF15, CTSO, PDSS1, EIF4G3, RBL2, MINPP1, TAF2, RRAS2, EEA1, SUGT1, RORA, ATP2B4, PPP1CB, APPL1, CHUK, INHBE, CFLAR, C1GALT1C1, SAP18, UBE2D3, YWHAB, TRAF3, STX16, ATF6, CACNA2D1, GNAI3, GALNT1, CAV1, EIF4E, RAD21, ACER3, STT3B, GNG12, LMO7, ERCC6, DGKE, LAMP2, POLR3G, PIGK, CROT, CCDC6, SETDB2, DAB2, PDE4D, DUSP6, PPP2R5A, UBQLN2, FOS, KIDINS220, SLIT2, PALS1, SUCLG2, PDE1A, LYPLA1, TOB1, CREB3L2, MALT1, UQCRC2, GRIA3, DDX3X, STK4, PPID, TAOK1, GALNT7, APIP, DAAM1, FANCL, LAMA2, AGL, STAM2, CDC42, STRAP, GNL2, HNRNPA1, GSPT1, EDNRA, ACKR3, NT5E, CHMP5, DYNC1LI1, INPP4A, SLC8A1, ARHGAP5, DUT, MSH2, BDH2, TBPL1, DTX3L, RFK, PTGS2, AKT3, DYNC1H1, DNAJC3, AP4E1, UBA3, ZFYVE16, CCNA2, XRN1, SEC24A, GNG2, BPGM, ARPC3, HNRNPM, SOS1, SMURF2, GSK3B, ENAH, SAR1A, SEPSECS, RALA, GUCY1A1, FGF7, HSPH1, CREB1, CBL, CHMP2B, GTF2H1, ALG9, PIK3R4, GAB1, BCL10, SEC63, OCLN, BIRC2, LSM1, CMAS, CTBP2, CFL2, RAB11FIP2, RUNX1, HDAC2, PLA2G12A, PRPF40A, SMC1A, RPS6KA6, EIF5, BMAL1, HIF1A, ITGA4, FUT8, SMAD4, JAK2, GCLC, EPHA4, ITPR2, BHLHE41, PSMC2, NEDD4, ANAPC13, CHSY1, ARF6, GTF2A2, PPM1B, FGF18, PNN, MID1, EIF3A, FGF2, CDC7, ME1, WASL, ORC4, PSMA5, PIK3C3, WNT2, RDX, GTF2E1, MLH3, GNG10, GNAQ, DLD, RAN, NUP50, AP3B1, SIN3A, OSMR, XPOT, ENO1, C1D, TRAF5, POLR2B, SQLE, PIP4K2A, POLR3B, UPF3A, CDC5L, CDC6, EREG, NCBP1, NUP98, GNAS, IFNGR1, RRM2B, LARS1, STAT1, PPP2R1B, SEH1L, UBE2D1, NRP1, PPP3R1, SYF2, ACSL4, ORC2, NMD3, UBA6, CSNK1A1, EPS15, FUT4, NECTIN3, SKP2, NUP43, AADAT, MAGOHB, FPGT, AGA, GART, CUL4B, SELENOI, SDHD, CD2AP, HSP90AA1, BAG2, NAIP, TARS1, PLD1, VTI1A, CANX, AQR, PAK2, GCH1, PPP3CA, TSC1, CD44, CDK6, GNPTAB, MAP2K4, ADK, MSH6, NTN4, SYNJ1, ARHGEF12, ATP6V1A, ACAP2, ANAPC5, PDGFRA, RAD54B, PPP2R5C, CUL3, SEL1L, SEMA5A, TAOK3, ELOC, TAF13, GPD2, PLRG1, SSR1, GALC, PMAIP1, PPM1D, UGGT1, PIKFYVE, CACYBP, RHOQ, GCLM, VTA1, RCOR1, SSR3, CAB39, EDNRB, ALG13, RIOK2, ABI2, ITGB8, CRLS1, COL3A1, NMNAT2, ENOPH1, IL1RAP, RBMXL1, ITGA8, TGDS, ABAT, GNPDA2, ROCK1, PPP1R3C, YOD1, RBPJ, PPM1A, DMD, SSX2IP, MBOAT2, NUDT9, ENTPD5, ATG5, NANP, TIAM1, IARS1, GTPBP4, LSM5, NCK1, NUP153, RASA1, ATP5F1C, SRSF6, CALD1, FAS, ABCA6, TSLP, SMAD5, TRAF6, NAT1, COX7B, AUH, ASAH1, SNAP23, AP1G1, IDE, PAFAH1B2, CNOT7, FRS2, MCEE, U2SURP, CYFIP2, HGF, DYNC2LI1, SHC4, ERCC5, UBQLN1, UGGT2, PPP2R5E, CARD6, PABPC1L, PRKAR1A, HIBCH, ADCY7, STAG2, USP8, IQGAP1, CEPT1, PRPF18, ITCH, DCLRE1C, TAF5L, DYNC1I2, CSAD

Column: pone.0206811.s005.xlsx-chitosan-3D-DW-KEGG-Unnamed_2
Caption: Software 3.1 (Santa Clara) using the default settings. Raw data (S1, S2, S3 and **S4**)  Result analysis of all data.(XLSX)  Click here for additional data file
Genes (1155): GSTM1, CD7, HMGCL, ALPI, DLG4, CYP11A1, KDELR1, B3GALT4, BIRC5, FMO1, UBA7, PPP5C, CHST14, IDS, TACC3, EPHB6, GNPTG, NUP62, NCR1, PRKCSH, CST2, ABLIM2, EPHX1, ALPP, HMBS, NSDHL, NPC1, GRK1, PML, COL4A2, MAP3K12, AVPR1A, CSNK1E, WASF2, ALG12, COL15A1, CD6, DERL3, TOP3A, RIPK3, NLGN2, NFKBIE, GAL3ST1, ATF6B, PYCR2, FGF13, GCAT, VPS37B, CTSK, RILP, HLA-DPB1, CNTFR, LHPP, PEX19, RAD51D, RELA, SSH3, BAK1, CLTCL1, PTGER1, AP2B1, ARHGEF4, EHD2, SEMA3F, CEBPA, PSD, BLVRB, SNAP47, CAMKK2, ARFGAP1, DUSP16, POP4, CTSF, MAN1B1, ACHE, VPS28, CDKN1C, SEMA4C, MGAT1, UBE2Z, FADS2, DVL3, CCL27, HLA-DPA1, DUSP7, GUCA1A, LPCAT3, CSNK2A2, UBE2H, DPYS, HADH, TBXA2R, RAPGEF3, PHKG2, BET1L, EHD4, CYP27A1, IL19, LAMA3, FLOT1, THRA, PPP2R1A, DOLPP1, ITGB4, CSF2RA, NOTCH1, BCR, GNB5, DTYMK, PIGV, NFKB2, OGG1, CST1, PINK1, HSPA1B, C1S, DCTN2, PPP1CA, TNNC1, HLA-B, GYPC, GRID1, COX6A2, IRAG1, PRPH2, CXCL14, GSTM2, SIRPB1, IL24, GRIA1, TNFRSF14, PLTP, ALDOC, SFRP1, RDH16, CKMT1B, PRKAB1, TNFSF14, UBE3A, UAP1L1, GCDH, PSMB2, MAN2B1, TYK2, DVL2, ASAP3, RALGDS, GNG7, PTGDS, FOSL2, PIGG, PLCD4, NUP85, PTH1R, AP4M1, ARRB2, ARSG, PSMB4, EPOR, PCK1, UBXN6, OPLAH, MYH13, FASN, MAPKAPK2, SHISA5, PRKCZ, BLVRA, EXOC3, ENTPD6, VTN, FGFR3, TNXB, CHST12, PEX11A, GSTM5, RASGRP2, AQP1, STATH, PLPP2, SFN, GALNT6, USE1, IQSEC2, TP53, PAOX, NOG, TRAF1, PSMF1, CALR, NRF1, PTGES2, EHMT2, BAD, NR0B2, UBE2M, IL17RA, PLA2G15, CD40, TAP1, LIPC, RFNG, NKD1, ST3GAL1, ECSIT, SNU13, SLC22A8, AGPAT1, POLG, NUP210, S1PR5, CAMK2G, HS3ST3B1, PDE5A, HAP1, NCSTN, FES, SCD5, RRP7A, CHRNA4, PIN1, IL11RA, WNT5B, UBA1, CCR10, TUBA8, INPP5K, UPP1, PDE4A, APOC3, RAPGEF1, YKT6, COMT, GRIK2, NECTIN1, GADD45G, HSD3B7, SHC2, SHMT1, HYI, DKK2, C3, TOLLIP, C1QB, RELB, POLR2I, LIG3, STAT5B, PARVB, NCOR2, ELMO1, MECR, PGD, PSPH, CHRD, HPD, DHRS3, PYCR1, PPP2R5B, DGKD, NDUFA7, VAMP5, GCK, ENPP7, SAT2, PDX1, EDA, MAOB, SRM, CCL11, POLD1, LYN, ILK, PSMD4, PFN1, NTSR1, MMP9, CHMP6, NSFL1C, DFFA, DBH, AOC3, ARFGAP2, PF4V1, PLB1, PLXNB1, CLCNKB, PIGQ, BACE2, IRF7, TRAF2, NPR2, TECR, PANK4, THBS1, RNF41, DDB2, CCL5, PLXNA3, ICOSLG, XPO5, SEMA3B, IL4I1, ADCY7, TPM2, PHKA2, CYC1, COX7A2L, UBE2R2, A4GALT, GRHPR, PXMP4, PLA2G5, RHO, LAMC3, CTSA, MAD2L2, STX5, PSMB9, PIM1, MAP2K3, PTPN6, B3GNT7, PRG2, CHPF2, HACL1, H6PD, CKMT2, NPR1, LPL, MAP2K2, AGPAT3, COL11A1, CYFIP1, CS, COL18A1, CYB5R1, IKBKG, HS6ST1, PAK1, CACNA1S, TBL3, MGAT4B, TSC2, AP2A2, ALAS1, GSN, CACNA1G, HLA-DRB4, ACSL5, NKD2, TXNDC12, IMP4, GABBR2, CDKN2C, ABCB6, POLR2G, ABCA3, ENTPD3, PPP2R2D, PLD2, CACNG6, OGDH, COL9A3, PEX6, SLC11A1, CDH1, RAMP1, FCER2, PSMC4, MMAB, CACNB1, CLN3, MAPKAPK3, ARAP3, TCF7L1, TMLHE, RXRB, DNM2, SLC3A2, NDUFA2, B4GALT3, SOCS2, ID3, SOCS1, WNT6, HYAL1, BTD, GADD45B, IRF9, DES, MAP4K1, CACNA1C, RHOD, A2M, HEXA, NPLOC4, SPTLC1, PRKCQ, ARHGEF11, CHST6, HTRA2, FBXO2, LEP, ARAF, CHKB, OSMR, KCNQ1, DNAJB12, RRAS, ST8SIA5, RUNX1, CERK, ABO, RNPS1, LTB4R, PAX8, PDE10A, MOGS, IL6R, CACNA1F, SQSTM1, P2RX3, JAM2, POLR2C, CFL1, ADORA1, MBOAT7, GNA11, DCTN1, NFATC2, BACE1, GEMIN4, CSF1, NOTCH4, EFNA4, CAPN1, PKLR, ELK1, CREB3, ECI1, ENDOD1, PTPN5, PIK3CD, CTSD, CDK2, PSEN2, PIGO, FLOT2, MC1R, SMUG1, SH2B1, PRL, F10, PRUNE1, TXNRD2, MYL9, ELAC2, STMN1, P4HB, PSMB10, UPB1, KEAP1, ABCC8, COX7A1, SHC1, B4GALT7, SLC25A6, FLAD1, LSS, MTHFD1L, MAPK11, CAD, THY1, NFYC, FUT4, NTHL1, IMPDH2, TREX1, PRKCD, ACP5, ARRB1, SH3GL1, RAB11B, TGFB3, RPP25, CTNS, LDLRAP1, MAML3, EMD, ASS1, GMPR2, CHST1, FGD1, HADHA, UNC5B, TNFRSF1A, HLA-C, GAMT, HCST, POLR3C, CDK6, FOSL1, GGA2, IL10RB, PEMT, XPNPEP2, ALPG, JUND, GNAO1, IL20, FGFR2, ID1, INPP5B, ME3, CCR1, MVD, CDK4, SH3GLB2, FZD2, GRK2, PPARD, TPM1, POFUT2, NAGA, SPI1, ELOVL5, FLNC, MYH3, SERPINA1, AKT2, GSTM4, KCNE3, UGT1A4, POLA2, GSTM3, SMPD1, THOC6, UST, UMPS, PEX10, RHOBTB2, SOCS3, NT5M, VPS4A, UCK1, CAMK2D, CD14, SPR, RAD23A, GGT5, SIPA1, MAP3K3, ADA, CRYL1, ARSA, ITGA2B, GBGT1, PLCG2, NDUFS8, AP1M1, DECR2, TCOF1, PSEN1, ATP2A3, ACADS, IL11, ANAPC2, FPGS, TK2, IFNB1, NDUFB7, BCKDHA, APEX2, TRIM25, CALML3, F11R, CREBBP, EIF1, SGCA, ABCB4, CD81, GNMT, RASSF1, ARSB, GPX3, PLEKHO2, EXOC7, GPAT2, FZD1, RPA1, NAGS, ITPK1, ARHGEF1, NRXN2, ABCC3, RARB, LRP5, RPS6KA4, IL2RB, SERPINA5, GCNT3, NUP214, PDE6G, LTBR, TGFB1, ICAM3, PLCB3, SSTR1, HLA-F, CACNA2D3, SV2A, NAGLU, ALDOA, VAMP1, CTU2, MYH11, PRMT5, CXCL16, TICAM1, TNFRSF10C, TAOK2, HAGHL, FUT5, SLC7A8, TNFRSF13C, APOA1, FGFR1, SEMA4G, EGLN1, DNAJC5, UCKL1, DOT1L, SST, ITGA3, SNCAIP, TKFC, PTGIR, OS9, PGS1, EIF2B5, SMAD3, VPS37C, SGSH, NFATC4, TNC, PPP2R2C, MAPT, CCL21, PARVG, EIF3G, THBD, SLC8A1, TJP3, DUSP9, GOSR2, ASMT, LILRA4, PCK2, OTUD5, POLL, PSMD3, SPRY1, IL4R, INPP5D, HAGH, PYCR3, POLE4, AANAT, GEMIN8, UBE2L3, CRYAB, ATP2A2, SLC27A4, APBB1, STX8, RXRA, UBE2J2, ITGA7, ABCD1, FRAT1, LBP, MYH14, SLC46A1, PDGFA, EGFR, FDFT1, PRKAG1, LPAR2, SIRPG, POLR2E, CDC14B, MAPK3, CLDN9, PIK3R5, KCNJ15, GANAB, SLIT3, OAS1, FGFR4, APOE, SSH1, PTPRN, EPHB3, GRK6, CANT1, GMPPA, ACSS1, NFATC1, UQCRC1, POP7, NNMT, XYLT2, MCM2, PTDSS2, G6PD, RFXANK, PLCD1, POLR1D, AQP2, HCK, DGAT1, ABCA7, TKT, PIP4K2B, CLDN3, MMP2, DCXR, CD74, TPP1, CAMK2B, NUMBL, URM1, C1R, BAIAP2, RAB3B, MAD1L1, ADSS1, CYP4A22, NME3, CKS1B, MAPK12, ULBP2, PMM1, ECH1, IQGAP3, GALC, CCL8, NR4A1, POLR2J2, ADIPOR1, TLR8, GMPR, ABCC1, COL6A2, ACO2, SLC27A1, LIF, HSD17B8, LIPE, SDC3, RAB5C, ENO2, MAN2C1, NTN1, TYMP, AKT1, MVK, PTGER3, PRH2, PPIF, PTGS1, MASP1, CHST2, TRIP10, NCKAP1L, POLE, PEX14, EMG1, ITGA11, ETS2, FTCD, GRM1, TLN1, FLNA, ABCC12, KYAT1, SCARB1, HLA-DRA, ARAP1, ATP6V0C, AHCY, DOLK, CCR7, SERPINB9, RET, VPS37D, IMPA2, ATP6V1B2, PLOD1, JAG2, CXCR5, DAAM2, ALG1, FZR1, CLDN23, NDST2, LDLR, TAB1, ACTN1, NUP153, COASY, CYP2D6, DNASE2, TM7SF2, TCIRG1, STAT3, LILRB1, S1PR2, PPP2R5D, ISYNA1, FBXO6, BST1, MGAT5B, SYMPK, GRIN2B, SLC19A1, MRC2, ATP6V0B, RUFY1, B4GALT1, GLRA2, RAB11FIP3, AK5, ENPP2, IGF1, ATP6AP1, IFITM1, HSPA1L, PIAS4, MAPK14, FLT3LG, RNASEH2A, AGPAT2, HACD1, FAH, CUL7, STAT5A, MAOA, IVD, CHEK1, POLD2, HSPA2, MPST, ACSS2, DUSP4, IDH2, CSNK1D, SESN3, MAP2K7, ULK2, NEU1, CLCF1, DHCR7, DGKI, ATP4B, SEMA4F, NEIL2, NEU4, CST3, DUSP5, LAMB2, CPT1B, ITPKA, ALDH3B1, MAP3K6, PKM, GM2A, HSPBP1, PPOX, RGS9, EPHB4, GUSB, ULK1, LIMK1, HGS, CTNNBIP1, CPT2, MAP2K5, CHRNA2, ABCC6, CPT1C, B3GALT6, STX10, MPG, PSMD13, PSME1, GPT2, ST6GALNAC6, UBE2S, SUMO3, AP2M1, UBE3B, HYAL2, EEF1A2, GLB1, PIGT, GMPPB, POLR1H, UBE2QL1, AMPH, PLXNB2, RAD51, MCHR1, PARP3, ITGB3, MAP4K2, RAB5B, ADCY3, MTHFR, STING1, COMP, ITGAM, ERBB2, HBB, APH1A, ACACB, POMGNT1, GLUL, GLP1R, SLC17A5, TST, AXIN2, PEX16, SYVN1, TNFRSF1B, FLT4, UPF1, WNT7B, PSD2, EFNA1, BDH1, GGT7, TBL1X, PPP2CB, DGKA, CCL13, ACOT7, NOL6, TAF4, BCAR1, RNF5, MYH7, ST3GAL3, GNB2, THTPA, ZYX, ERCC2, APRT, RANGAP1, CORO1A, RAF1, TRPV1, RPS6KA1, HSD17B2, CYB5R2, STK11, CHST7, SARDH, DAPK2, ACOX3, CST4, AMFR, PMM2, HLA-A, PLAT, EDNRB, SLC1A5, PRCP, PXMP2, PLPP1, DPM3, NOB1, MGLL, IRF3, EPB41L1, PVR, SLC12A7, PRKACA, CKB, ATP5F1D, ABCG4, DNAL4, JAK3, INPP5A, SKP2, IDO1, ST3GAL2, CHPF, DYNLL2, EEF1A1, ADCY6, CREB3L1, MAN2B2, PI4KB, MLST8, CHRNB2, HLA-E, SORT1, HRH3, PLOD3, SIRPA, NCR3, GSTO2, ALDH4A1, FGF22, SNCA, GRIN2C, P2RX4, SDC1, CCL3L3, ENDOG, CMPK2, CD82, BCL2L1, SPRY4, ALDH1B1, LMNA, SPHK1, CPEB1, RGS3, DNAJB2, TBXAS1, RHOG, IRF1, CDC34, RFC2, PLA2G2A, PEX5, REXO1, SRC, LAPTM5, ABCA2, PLA2G4B, CRAT, CNTNAP1, DNM1, CD9, SERPING1, ACOT2, INHBB, PRB1, MUTYH, CD44, CYP19A1, CLTB, PI4K2A, HLA-DQB1, PCYT2, NLRX1, GALK1, MOCS1, ARAP2, ST3GAL4, CSF2, MMP14, IL9R, TGM2, MCM5, NUDT2, EBP, FPR1, FLNB, DGAT2, EARS2, LPCAT4, C2, GALT, FZD10, WFS1, ALDH2, ADCY9, COL9A1, SDHC, RAB11FIP5, ZBTB17, TNFRSF11A, CD2, FZD9, BNIP1, FADD, PDXK, TUBB2A, DGKZ, DVL1, SLC27A5, CLDN19, AGTR1, PRPH, CREB3L4, PTPRF, UBE2O, PREB, NTRK1, ARNT2, PDPK1, SMPD2, NDUFV1, GANC, CHKA, PTCRA, AGAP2, HDAC1, TK1, FZD5, B3GAT3, EHD1, HSD17B1, UBE2D2, ITGB5, VAMP2, COL4A4, IDH3G, SPN, GAA, UBE2I, DLL3, NECTIN2, CLDN5, HIP1, TBKBP1, CTBP1, TNFRSF18, IL15RA, FRAT2, ARHGDIA, DLL1, DKK4, PPP1R14A, NDUFS7, HLA-G, XRCC1, LRP1, IDUA, GPAA1, GALE, EIF4E2, VEGFB, CD1D, PORCN, UBOX5, B4GALT2, FGF17, CISH, CFLAR
